Paper: PMC11258658
Source: Rummagene, which extracts columns of genes from supplementary tables. Genes are given as human symbols even where the study used another organism, and not in the table's order.

Column: mmc2.xlsx-Samples-Class
Genes (29): ATP6AP1, ATP6V0A2, ATP6V1A, B4GALT1, COG1, COG5, COG6, COG7, DYM, GOSR2, MAN1B1, MGAT2, MOGS, NANS, NPL, PGM1, SEC23B, SLC10A7, SLC35A1, SLC35A2, SLC35A3, SLC35A4, SLC35C1, SLC37A4, SLC39A8, TMEM165, VMA12, VMA21, VMA22

Column: mmc2.xlsx-MS2_pre-processing-Unnamed_0
Genes (13): ATP6AP1, ATP6V0A2, B4GALT1, COG5, DYM, MAN1B1, NANS, PGM1, SLC10A7, SLC35A2, VMA12, VMA21, VMA22

Column: mmc2.xlsx-TRFE_IP-MS_data-Unnamed_1
Genes (11): ATP6AP1, ATP6V0A2, B4GALT1, COG5, MAN1B1, NANS, SLC35A1, SLC35A3, SLC35C1, VMA12, VMA22

Column: mmc2.xlsx-TRFE_glycomes-Inferred_TRFE_HUMAN_glycome_from_glycopeptide_profiling_data_sites_N432_and_N630
Genes (15): ATP6AP1, ATP6V0A2, B4GALT1, COG5, DYM, MAN1B1, MGAT2, MOGS, NANS, PGM1, SLC35A1, SLC35A3, SLC35C1, VMA12, VMA22
